Paper: PMC8277666
Source: Rummagene, which extracts columns of genes from supplementary tables. Genes are given as human symbols even where the study used another organism, and not in the table's order.

Column: NIHMS1664282-supplement-2.xlsx-5smFISHprobes-Supplementary_Table_5_Sequences_of_the_smFISH_probes_used_in_this_study
Caption: adhesion, extracellular matrix (ECM) organization and cell migration (Fig. 1c, Supplementary Fig. 4d and **Supplementary Table 6**)
Genes (12): AXL COL1A1 DEPTOR EGFR FN1 ITGA3 MGP MITF MMP1 NGFR SOX10 WNT5A
